Paper: PMC7771066
Gene lists read by software from the paper's tables and supplementary files (Rummagene). Names were converted to human gene symbols, whatever the organism studied; row order is not kept.

Column: 12920_2020_Article_830.nxml--Gene_refGene
Caption: We crossed the 55 genes reported by MIGWAS with 5**2**  Annotation information for 13 genes shared by MIGWAS and ANNOVARUGT3A1ASAP3GXYLT1IFNAR1CD80SYNGR1KLHL22POU2AF1SFMBT2SIRPB1SIRPGZC3HAV1ZNF585B
Genes (13): ASAP3 CD80 GXYLT1 IFNAR1 KLHL22 POU2AF1 SFMBT2 SIRPB1 SIRPG SYNGR1 UGT3A1 ZC3HAV1 ZNF585B

Column: 12920_2020_830_MOESM3_ESM.xlsx-miRA_sumstats_trans_candida-Gene
Caption: We have identified total **3**  Additional file 3: Table S3. Gene-miRNA target pairs identified by MIGWAS for each trait
Genes (905): ABCB10 ABCB5 ABCE1 ABHD15 ABHD2 ABI3 ABL1 ABLIM1 ACBD4 ACOT11 ACP2 ACSBG1 ACSL6 ACSS3 ACTC1 ACTR1A ADAMTS3 ADCY6 ADCY7 ADCY9 ADGRG6 ADH4 ADORA3 AEN AGMAT AGPAT5 AHI1 AK3 AKAP5 AKAP7 AKT2 AKT3 ALDH3B2 ALG10B ALPK3 AMH AMIGO3 AMZ1 ANKIB1 ANKLE2 ANKRA2 ANKRD45 ANKRD52 ANKS1A ANO1 ANTXR2 ANXA5 AP3D1 APAF1 AQP4 ARF3 ARFGEF2 ARFRP1 ARHGAP19 ARHGAP42 ARHGDIB ARHGEF10 ARHGEF38 ARL15 ARPP19 ARSJ AS3MT ASAP3 ASB16 ASCC2 ATAD2B ATF1 ATF7 ATM ATP23 ATP5PB ATP6V0A1 ATP6V0C ATXN3 B3GAT1 B4GALNT1 BAG5 BAHD1 BAP1 BBS7 BCL11A BCL6 BCR BEND7 BLMH BLOC1S2 BMP2 BMP8B BMPR2 BRD1 BRWD1 BTBD2 BTF3L4 C14orf39 C18orf32 C19orf12 C1QC C1orf21 C2CD4A C5orf15 C6orf89 CA8 CABLES1 CABLES2 CABP4 CACNA1G CACNA1I CACNA2D2 CACNB1 CALCOCO1 CALCR CALHM2 CALHM5 CAPN1 CAPN15 CARM1 CASC3 CASKIN1 CASP10 CATSPERT CAVIN1 CBL CBX5 CBY1 CCDC125 CCDC126 CCDC170 CCDC66 CCDC88C CCL22 CCNE2 CCNJ CD160 CD164 CD248 CD2AP CD40 CD46 CD59 CD79B CD80 CDC14B CDC27 CDC42SE2 CDCA5 CDK15 CDK6 CDKN2A CELF1 CELSR3 CEP120 CEP170 CFAP65 CFLAR CHCHD7 CHL1 CHP2 CHST14 CHST6 CIITA CISD2 CLDN7 CLEC16A CLIC4 CLN8 CLVS1 CMPK1 CMTM6 CMTM7 CNIH2 CNNM2 CNOT4 CNPY3 CNTN2 CNTNAP1 COG6 COL10A1 COL11A1 COL15A1 COL3A1 COL8A1 COMT COPS3 COPZ1 COPZ2 CORO6 COX15 CPD CPLX3 CPSF2 CRADD CRB1 CRB2 CREB1 CRHR1 CRTC1 CSDC2 CTDSP1 CTNNA1 CUL4A CYB561D1 CYP11B2 CYP7A1 CYS1 DAG1 DAGLA DCAF16 DCAF8 DDN DDOST DDX17 DENND1B DEPDC5 DGKB DGKE DIP2B DLAT DLX4 DNA2 DNAAF10 DNAJA4 DNAJB14 DNAJC18 DNAJC5 DNAL4 DNM3 DNMT3A DOCK3 DOCK5 DOK6 DSTYK DTL DTX3 DTX3L DYNC1LI1 DYNLL1 EEFSEC EFNB3 EGF EIF5AL1 ELK4 ELOA ELP1 EML6 ENAH EPB41L2 EPB41L5 EPCIP EPHB4 ERAP1 ERCC1 ERICH3 ESM1 ESR1 ETAA1 ETV1 ETV7 EZH1 EZH2 F7 FAM114A1 FAM13B FAM151B FAM171B FAM222B FAM234A FAM53C FANCI FBLN2 FBN2 FBXL20 FBXO22 FBXW2 FCGR3B FCRL2 FEV FGF18 FGF2 FKBP1B FKBP5 FLI1 FLT4 FMNL1 FNBP1L FNBP4 FNDC1 FNIP2 FOSB FOXL1 FOXP2 FRS2 FRYL FTO FUS FUT1 FZD4 FZR1 GAB1 GAL3ST3 GALNT3 GAS7 GATA5 GATAD1 GCC2 GCNT1 GDAP2 GHR GIN1 GIT1 GK5 GMEB1 GNB2 GNB4 GOLGA6A GOLGB1 GPAM GPATCH8 GPC5 GPD1 GPR137 GPR146 GPR83 GPX1 GPX8 GRB2 GRINA GRIP2 GTF2B GTPBP1 GXYLT1 H6PD HABP4 HAPLN4 HAUS1 HAUS3 HBS1L HDAC5 HDHD2 HEMK1 HEPHL1 HES7 HEYL HIPK2 HIRIP3 HLTF HMGA1 HMGA2 HOMEZ HOXC11 HOXC5 HP1BP3 HRG HSD17B13 HTR1D HTT HYI ICE2 IDE IFITM2 IFNAR1 IFT140 IFT56 IGF2BP1 IGF2BP2 IHH IKZF1 IKZF2 IL12RB1 IL23A INSR IP6K1 IREB2 IRF1 IRF4 ISLR2 ITCH ITGA5 ITSN2 JADE2 JAK2 JAZF1 JMJD1C JMJD4 JOSD1 KALRN KATNAL2 KBTBD4 KCNA7 KCNC2 KCNJ10 KCNJ12 KCNJ15 KCNMB1 KCNV1 KCTD15 KCTD21 KCTD9 KDM4A KHNYN KIAA0040 KIAA1549 KIAA2013 KIF17 KIF1C KIF21B KL KLHL22 KMT5A KMT5B KRTAP4-11 KRTAP9-9 KY LARP1 LARP4 LASP1 LAX1 LCORL LDLR LHFPL6 LIMD2 LIN28B LIN52 LIN7C LIPH LMOD3 LMX1A LONRF2 LPGAT1 LRP1 LRP10 LRRC2 LRRC25 LRRC59 LSM4 LSP1 LUC7L LUZP1 LYPD6 LYRM7 LYSMD1 MACO1 MAP3K3 MAPK1 MAPK9 MAPKAPK3 MAPT MARK3 MARK4 MARS2 MAST3 MAU2 MDGA1 MDM4 MED1 MED20 MEX3A MFAP2 MFN1 MGAT3 MICAL1 MIER3 MKNK2 MLLT6 MLXIPL MMAA MMP15 MMP19 MN1 MORN3 MPRIP MTF2 MTMR11 MTMR9 MTX3 MXD3 MYBPC3 MYH14 MYLK MYO6 MYO9A MYRF N4BP2L2 NAA50 NAB1 NAB2 NACC1 NAGA NCAN NCK1 NDUFAF1 NEGR1 NEK1 NEMP2 NEURL1B NEUROD2 NFAT5 NFATC4 NFIC NFIX NFS1 NGDN NGEF NGFR NIBAN1 NIP7 NLGN2 NLRP11 NMNAT2 NMNAT3 NMT1 NOTCH2 NOVA1 NPC1 NR2C2 NR2E3 NRBP2 NRF1 NRIP3 NSF NT5DC1 NTRK2 NUAK2 NUDC NUDT21 NUFIP2 NUS1 NXPH4 OGDH OMG OPA3 OR9Q1 ORC3 OSBPL3 OSBPL7 OSM OTUD4 OTUD7B OXTR PABPC4 PACSIN1 PAFAH1B1 PAFAH1B2 PAIP2B PALM2AKAP2 PAM PANX1 PAPOLA PAPPA PBXIP1 PCBD2 PCDHAC1 PCGF2 PCNX3 PCSK1 PDE2A PDE7A PDK4 PDLIM4 PDPK1 PDS5B PDXDC1 PDYN PEDS1-UBE2V1 PER1 PFKL PGAP3 PGM5 PHF19 PHF2 PHF21A PHOSPHO1 PIGN PIK3C2A PIK3R3 PIM1 PIM3 PIP4K2B PITPNM2 PKD2 PKN1 PLAG1 PLAGL2 PLCL2 PLD3 PLEKHA6 PLIN4 PLPP5 PLPPR2 PLTP PML PMS2 PNPLA1 PODXL POFUT1 POGLUT3 POU2AF1 POU2F2 PPARD PPIA PPM1A PPM1B PPM1F PPM1M PPP1R14C PPP1R1B PPP3R1 PPP6C PPP6R3 PREPL PRKACB PRKCI PRKD3 PRP4K PRPF40A PRR11 PRR12 PSD PSMC3IP PSMD9 PSME3 PTCH1 PTGER3 PTGES3 PTPN14 PTPN3 PTPRC PUM2 PURB PURG PXDN PXMP4 QKI QNG1 RAB11FIP3 RAB27B RAB3IL1 RAB5B RAB6B RAB6C RAB8B RABL3 RALGDS RANBP10 RAP1A RASGEF1B RASGRF1 RBL1 RBM12 RBM24 RBMS2 RC3H1 RCE1 RCOR1 REEP3 REST RETREG2 RETREG3 RFESD RFT1 RFX4 RHOBTB2 RHOF RHOQ RHOU RIN1 RNASEH2C RNF135 RNF41 RNF6 RNPEPL1 RNPS1 RORA RPGRIP1L RPH3AL RPIA RPP14 RPRD2 RPS6KA5 RRAS2 RRM2 RRN3 RRP7A RSRC1 RTL6 RUFY2 RYBP SAR1B SAV1 SBNO1 SCAMP4 SCAMP5 SCARB2 SCML4 SCN4A SCUBE2 SDAD1 SEC24A SEMA3F SEMA6D SENP6 SESN1 SESTD1 SETD1A SETD4 SFMBT1 SFMBT2 SFXN2 SGPP1 SIGLEC14 SIM1 SIRAL2 SIRPB1 SIRPG SIRT3 SLC10A7 SLC16A10 SLC16A6 SLC22A15 SLC25A16 SLC25A17 SLC25A26 SLC28A1 SLC30A8 SLC35C1 SLC38A2 SLC41A1 SLC45A3 SLC4A10 SLC5A3 SLC5A5 SLC68A1 SLC6A2 SLC9A9 SMAD7 SMARCA5 SMARCAD1 SMG7 SMIM43 SMOC1 SMPD1 SMUG1 SMYD4 SNCA SNRPE SNX10 SNX29 SOCS5 SON SOST SOSTDC1 SOX11 SP1 SPC25 SPDEF SPIB SPINT1 SPRED1 SPTBN1 SRA1 SS18L1 SSH2 ST13 ST3GAL5 ST6GALNAC3 ST7L STAC2 STAT2 STAT6 STIL STK38 STOM STRBP STXBP4 SUDS3 SUFU SUPT3H SUPT7L SURF4 SUSD4 SUSD6 SV2A SYN3 SYNGR1 SYVN1 TACR3 TAF8 TAL1 TAOK1 TBC1D12 TCF4 TENT4B TET1 TFPI THAP6 THRB TLK1 TM6SF1 TMCC2 TMCC3 TMED2 TMEM107 TMEM144 TMEM151A TMEM154 TMEM185B TMEM196 TMEM67 TMTC1 TNFAIP3 TNFAIP8 TNFSF10 TNFSF11 TNS4 TOPBP1 TOX3 TP53INP1 TP53INP2 TPH1 TPM4 TRA2A TRA2B TRAF1 TRAF5 TRAK1 TRIB1 TRIM13 TRIM14 TRIM32 TRIM54 TRIM66 TRIP11 TRPC1 TRPC6 TRPS1 TSEN2 TSFM TTC14 TTC4 TULP4 TUSC1 TUSC2 UBA3 UBE2Q2 UBLCP1 UBOX5 UBXN2A UGT2A3 UGT3A1 UMPS UNC119B UNC5A USP14 VAMP2 VGLL2 VGLL3 VPS13C WARS1 WDHD1 WDR55 WNT4 WNT6 WNT9B WWC2 WWP2 WWTR1 XPNPEP3 XPR1 YAF2 YAP1 YPEL1 ZBTB1 ZBTB4 ZBTB40 ZBTB7A ZC3H12C ZC3H6 ZC3HAV1 ZCCHC24 ZCCHC9 ZDHHC18 ZFP36L1 ZFP41 ZFYVE26 ZKSCAN1 ZMAT3 ZMIZ2 ZNF148 ZNF169 ZNF263 ZNF33B ZNF341 ZNF346 ZNF367 ZNF497 ZNF512 ZNF513 ZNF526 ZNF532 ZNF566 ZNF585B ZNF678 ZNF710 ZNF76 ZNF85 ZNFX1
